Paper: PMC6210795
Source: Rummagene, which extracts columns of genes from supplementary tables. Genes are given as human symbols even where the study used another organism, and not in the table's order.

Column: ijerph-15-02254.nxml--Code
Caption: on the AHP-entropy analysis results, the overall weights can be derived, as shown in **Table 4**  Overall weights of the influencing factorsC1C2C3C4C5C6D1D2D3D4D5D6D7D8D9C11
Genes (11): C3, C4A, CENPX, DIO3, C2, ACKR2, C6, DIO2, MAB21L3, C5, UBA7
